Paper: PMC7456948
Source: Rummagene, which extracts columns of genes from supplementary tables. Genes are given as human symbols even where the study used another organism, and not in the table's order.

Column: fimmu-11-01843.nxml--Phenotype
Genes (7): CD40LG CD19 SDC1 CD5 FCER2 CD27 CD24
